Gene lists read by software from the paper's tables and supplementary files (Rummagene). Names were converted to human gene symbols, whatever the organism studied; row order is not kept.

Genes (1385): A4GALT, AACS, ABAT, ABCA12, ABCA13, ABCA3, ABCA5, ABCA7, ABCA9, ABCC11, ABCC3, ABCC8, ABHD4, ABLIM2, ABLIM3, ACE2, ACOT1, ACOT2, ACOT4, ACOX2, ACOX3, ACTA2, ACY1, ADAM32, ADAMTS13, ADAMTS19, ADCY6, ADGRB2, ADGRV1, ADH1A, ADH1B, ADH1C, ADIPOQ, ADIPOR2, ADRA2C, ADSS1, AEBP1, AFF3, AGAP4, AGPAT2, AGR2, AGR3, AJUBA, AKAP9, AKR1C1, AKR1C3, AKR1E2, AKR7A3, AKR7L, ALCAM, ALDH3A2, ALDH3B2, ALDH6A1, ALDOA, ALDOC, ALOX12, ALPL, AMDHD1, AMFR, AMIGO2, ANG, ANGPTL2, ANGPTL4, ANKRD30A, ANO5, ANPEP, ANXA8L1, ANXA9, AOC3, AP1G2, AP1M2, AP3M2, APBB2, APBB3, APOBR, AQP3, AQP4, AR, AREG, ARF3, ARF5, ARFIP2, ARHGAP29, ARHGEF11, ARL4A, ARPC1A, ARPC1B, ARRB1, ARRB2, ARSA, ASCL1, ASIC1, ASPG, ASPHD1, ASPN, ASPNAT, ASS1, ASTL, ATF5, ATG16L2, ATP2C2, ATP5MF, ATP6V1D, ATP7B, ATP8B1, ATP9B, AZGP1, B3GNT3, B4GALT1, B4GALT7, BABAM1, BAG1, BAIAP2L1, BAIAP3, BCAP31, BCAS1, BCKDK, BCL2, BECN1, BEX4, BEX5, BGN, BHLHE41, BICDL2, BIK, BLID, BMERB1, BMPR1B, BOLA3, BOLL, BORCS5, BORCS7, BPIFA1, BPIFB1, BRD9, BRF2, BRICD5, BTC, C12orf57, C17orf58, C1QL1, C1QTNF5, C1QTNF6, C1orf115, C1orf21, C1orf226, C1orf50, C1orf56, C20orf141, C2CD4C, C2orf80, C3orf18, C5, C6orf141, C8orf33, CA12, CA13, CA14, CA2, CA3, CABYR, CACNA1H, CACNA2D2, CACNG1, CALR, CAMK2B, CAMK2N1, CAMP, CAMSAP3, CAP2, CAPN12, CAPN13, CAPSL, CARD10, CARD18, CARTPT, CASD1, CATSPER2, CBFA2T3, CBLC, CCDC124, CCDC125, CCDC6, CCDC74B, CCL14, CCL19, CCNA1, CCND1, CCNG1, CCNL2, CCNO, CCNP, CCP110, CCS, CD14, CD2BP2, CD46, CD74, CD9, CD99, CDCA7L, CDIPT, CDK2AP2, CDK5RAP3, CDO1, CDS1, CEACAM6, CELSR1, CELSR2, CEMIP, CEP72, CERS2, CERS4, CES4A, CFAP184, CFAP70, CFTR, CGA, CGN, CHD9, CHDH, CHMP2A, CHN2, CHRDL1, CHST1, CHST8, CIART, CIB1, CIDEA, CIDEC, CIMIP1, CIPC, CIRBP, CITED1, CLDN23, CLDN8, CLEC3A, CLGN, CLIC6, CLK2, CLK4, CLMN, CLPB, CMBL, CMTM8, CMYA5, CNN2, CNPY4, CNTD1, COA1, COA3, COASY, COG7, COL12A1, COL24A1, COL6A2, COL9A2, COLEC11, COMMD10, COMP, COMTD1, COPE, COPS5, COPS6, COQ6, COQ8A, COX6C, COXFA4, COXFA4L2, COXFA4L3, CPB1, CPLANE1, CPT1B, CRACR2B, CRAT, CREBBP, CRIP2, CRISP2, CRISPLD1, CRLF1, CROT, CRYZ, CSAD, CSNK1A1, CSRNP2, CST11, CST9L, CTNNBIP1, CTPS1, CTTN, CXXC4, CXXC5, CYB5A, CYC1, CYP21A2, CYP2A6, CYP2A7, CYP2B6, CYP2D6, CYP51A1, CYTL1, DACH1, DALRD3, DBNDD2, DCAF10, DCAF16, DCD, DCDC1, DCDC2, DCTN3, DCTN4, DCTPP1, DCXR, DDA1, DDAH1, DDIT4L, DDX41, DDX47, DDX49, DDX60, DECR2, DEGS1, DENND4C, DHCR24, DHDH, DHRS1, DHRS2, DIDO1, DIMT1, DIPK1B, DISP1, DKK1, DLX1, DMKN, DMRTC1, DNAAF11, DNAAF19, DNAJC12, DNAJC17, DNAJC2, DNAJC30, DNALI1, DOK7, DPH2, DRC10, DRC9, DSC3, DSG3, DYDC2, DYNC2H1, DYNC2I2, DYNLT2B, DYRK4, DZIP1, E2F5, EARS2, EBNA1BP2, EBPL, ECH1, ECM1, EEF1A2, EFCAB7, EFHD1, EIF3K, ELF3, ELL3, ELMO3, ELN, ELOB, ELOVL1, ELOVL2, ELOVL7, ELP2, EMCN, EML2, ENDOG, ENHO, ENO1, ENO2, ENO3, ENPP4, ENPP5, ENSA, ENTREP2, EPHA3, EPHB6, EPHX2, EPPK1, EPS15L1, EPS8L2, ERBB4, ERG28, ERI2, ERLIN2, ESR1, ETNK2, EVL, EVPLL, EXOC6, EXOC7, EXOSC10, EXOSC4, EXOSC5, EXOSC6, F2RL1, F3, F7, FABP4, FABP5, FABP6, FADD, FAM110B, FAM110C, FAM161A, FAM161B, FAM171B, FAM174A, FAM174B, FAM174C, FAM181B, FAM184A, FAM90A7, FAN1, FANK1, FAP, FARSA, FARSB, FASN, FBN1, FBN2, FBP1, FBXL16, FBXO2, FBXW11, FBXW9, FCGR3B, FDFT1, FDXR, FGF10, FGF3, FGFR1, FGG, FGGY, FHOD1, FKBP10, FKBP14, FKBP4, FLNB, FMN1, FMO5, FMOD, FOSB, FOXA1, FOXI1, FOXN4, FOXP1, FRMD4A, FRS2, FRZB, FSIP1, FSTL3, FTCD, FUT3, FUT5, G0S2, GADD45B, GADD45GIP1, GAL3ST1, GALE, GALNT16, GALNT18, GALNT6, GALNT7, GAMT, GARNL3, GASK1A, GATA3, GATA5, GATAD2A, GCHFR, GDF10, GFUS, GGT1, GGTLC1, GGTLC2, GHR, GJB1, GJB2, GJB6, GJC3, GLB1L, GLI3, GLS, GNAZ, GNB2, GNG11, GNL3, GOLGA1, GOLGA6L4, GOLGB1, GOLT1A, GPAM, GPAT4, GPBP1L1, GPC3, GPD1, GPD1L, GPD2, GPIHBP1, GPR143, GPR21, GPR26, GPRASP2, GPRASP3, GPRC5A, GRINA, GRK4, GRP, GSC, GSTT1, GTF2H2C_2, GTPBP4, GYG2, H1-1, H1-5, H2AC11, H2AC15, H2AC20, H2AC25, H3-3B, H3C12, H3C13, H3C3, H3C8, HACD3, HACL2, HAGH, HAO1, HAO2, HCK, HDAC5, HEBP1, HECTD2, HEPACAM2, HES6, HEXIM2, HGSNAT, HHIPL2, HIGD1B, HK2, HMGCL, HOMER3, HORMAD1, HOXC13, HP, HPN, HPR, HPX, HR, HSBP1L1, HSD11B1L, HSD17B4, HSD17B8, HSDL2, HSF4, HSH2D, HSP90AA1, HSPA1A, HSPA4L, HSPA6, HSPB1, HSPB8, HSPBP1, HTR7, HTRA3, HYAL3, IFITM10, IFRD2, IFT140, IFT88, IGFALS, IGIP, IL1RN, IL27, IL27RA, IMPDH1, INHBB, INPP5J, INSL5, INSM1, INSYN1, INTU, IP6K2, IQCC, ISOC2, ITFG2, ITGA2, ITGA3, ITGA7, ITPKA, IVD, IZUMO2, JADE1, KANK3, KAT6A, KATNIP, KCNAB1, KCNC2, KCND3, KCNF1, KCNJ3, KCNK15, KCNK2, KCNK6, KCNN4, KCTD11, KCTD6, KDM2A, KDM3B, KHDRBS3, KIAA0040, KIAA1328, KIF12, KIF13B, KIF3A, KIF5C, KIF7, KITLG, KLHL21, KLHL25, KLHL35, KLHL41, KLK10, KLK11, KLK12, KREMEN2, KRT12, KRT14, KRT18, KRT33A, KRT37, KRT5, KRT79, KRT8, KRT80, KRTCAP3, KRTDAP, KXD1, KYNU, LACRT, LAMTOR2, LANCL1, LBP, LCA5, LCOR, LDHD, LEAP2, LENG9, LEP, LGALS3BP, LGALS7, LGALSL, LHX1, LIMCH1, LINGO4, LIPE, LMAN1L, LNX1, LONP1, LONP2, LONRF2, LPAR2, LPCAT3, LPIN3, LPL, LRATD1, LRBA, LRG1, LRIG2, LRP6, LRPPRC, LRRC14, LRRC49, LRRC56, LRRC73, LRRN1, LRSAM1, LSM5, LTBR, LTC4S, LUC7L3, LURAP1L, LYPD1, LYPD6, LYPD6B, MACF1, MACIR, MAGED2, MAGIX, MAMDC4, MAOA, MAP3K1, MAP9, MAPK3, MAPK8IP2, MAPT, MARVELD2, MAST4, MATN2, MATN3, MCAT, MECR, MED10, MED18, MED21, METRN, METTL23, MFAP3L, MFAP5, MFSD6L, MIGA2, MINDY1, MIPEP, MISP, MKX, MLC1, MLF2, MLH3, MLLT1, MLPH, MLST8, MMD, MMP15, MMP2, MMP23B, MNAT1, MNS1, MOAP1, MOCOS, MOGAT2, MPND, MPV17L2, MRAP, MRFAP1, MRNIP, MRPL12, MRPL17, MRPL23, MRPL51, MRPS21, MRPS26, MRPS30, MRTFB, MSH3, MSMB, MST1, MT-CYB, MTFR1L, MTREX, MTURN, MUC1, MUC20, MUSK, MVB12A, MXRA7, MXRA8, MYBL2, MYBPH, MYCBPAP, MYL9, MYOZ3, MYRIP, N4BP2L2, NAA10, NAA11, NADK, NAGS, NALF2, NANOS3, NAP1L4, NAPB, NAT1, NAT14, NAT2, NBEA, NBR1, NCAPD2, NCKAP5, NDC1, NDFIP1, NDRG4, NDUFB1, NDUFB7, NDUFC2, NDUFS8, NECTIN1, NECTIN2, NECTIN4, NELL2, NEMF, NES, NFASC, NFATC2IP, NFE2, NFKBIZ, NGRN, NHERF1, NHERF2, NHLRC4, NIPBL, NKAIN1, NME3, NME4, NME5, NMNAT1, NNAT, NOA1, NOP2, NOS1AP, NOSTRIN, NOTCH3, NOVA1, NOX4, NOXA1, NPAS1, NPDC1, NPIPB5, NPIPB6, NPNT, NPTN, NPY1R, NR2F2, NR4A2, NRIP1, NSUN2, NSUN6, NUDT12, NUDT16L1, NUPR2, NXF2, NXNL2, OAZ3, OCEL1, OCLN, ODAD4, ODC1, OGDHL, OIP5, OLFM4, OR2F1, OSBPL6, OSBPL7, OSCP1, OSTC, OTOA, OTOR, OVOL1, P2RY2, P4HTM, PABPC1, PABPC4, PAFAH1B3, PALB2, PALM3, PALMD, PALS1, PAQR4, PAQR6, PARD6B, PATJ, PAXIP1, PBX1, PCBD2, PCDH20, PCDH8, PCDHB8, PCK1, PCMTD2, PCOLCE2, PCP2, PCSK4, PDAP1, PDE10A, PDE5A, PDE6B, PDE8B, PDK4, PDPK1, PDXDC1, PDZK1, PER3, PEX11B, PF4, PFDN1, PGAP2, PGAP3, PGAP6, PGCKA1, PGLYRP2, PGR, PHGDH, PHLDA2, PHYHD1, PI3, PIANP, PIERCE1, PIGH, PIGQ, PIGR, PIGZ, PIK3R1, PIP, PJA2, PKD2L1, PKIB, PKP1, PLAAT2, PLAAT3, PLAC1, PLAU, PLAUR, PLCD4, PLEKHA5, PLEKHA6, PLEKHJ1, PLIN1, PLIN4, PLIN5, PLPBP, PLPP2, PLPP4, PLPPR3, PLS1, PLXNB1, PMEPA1, PMVK, PNMA8A, PNMT, PNPO, POC1A, POLE4, POLI, POLK, POLR2I, POLR2J2, POLR3E, POMT1, POP4, POR, POTED, POTEG, POTEI, PPA2, PPDPFL, PPFIA3, PPL, PPM1A, PPM1J, PPP1R16A, PPP1R1A, PPP1R35, PPP1R37, PRADC1, PRDX5, PRKACA, PRKAG1, PRKAR1A, PRKAR2B, PROCR, PRPH, PRPSAP1, PRR15L, PRR4, PRRC1, PRRT2, PRSS22, PRSS35, PRSS36, PSAP, PSCA, PSD3, PSEN1, PSMC4, PTGER3, PTGR1, PTGR2, PTK6, PTPA, PTPRF, PTPRU, PURA, PWWP3B, PXMP2, PYGB, PYROXD2, QDPR, RAB11FIP3, RAB17, RAB26, RAB38, RAB3A, RAB40C, RABGAP1, RAD23A, RAD51, RAD9A, RALGPS1, RAMP1, RAMP3, RARRES2, RASA1, RASAL1, RASEF, RASGEF1A, RASL10B, RB1CC1, RBBP8, RBM11, RBM42, RBM5, RBM6, RBP4, RBP7, RCOR3, RDH10, RDH5, REEP2, REEP5, REEP6, RELL2, REPS2, RERG, RET, RETREG1, REX1BD, RGL2, RGS11, RGS14, RGS22, RGS5, RHBDF1, RHOBTB3, RHOD, RHOT2, RHOV, RICTOR, RIMS4, RLN2, RMND5B, RNASE4, RNASET2, RNF151, RNF186, ROGDI, RORC, RPH3AL, RPL18A, RPL39L, RPS23, RTN2, RTP4, RXRB, S100A13, S100A7, S100A7A, S100B, S100P, SACK1A, SACK1B, SACK1F, SACK1H, SACM1L, SAMD10, SAP18, SAR1B, SCAMP1, SCGB3A2, SCRG1, SCRIB, SCRN2, SCUBE2, SDC4, SDS, SEC22B, SEC31B, SELENBP1, SEMA3B, SEMA3E, SEPHS2, SERP2, SERPINA1, SERPINA11, SERPINA3, SERPINB3, SERPINB4, SERPINB5, SESTD1, SEZ6L2, SFMBT1, SFRP2, SFRP4, SGK3, SH2B1, SH3GLB2, SHC2, SHC4, SHF, SHISA4, SHKBP1, SHROOM3, SIAH2, SIGIRR, SIX4, SKAP1, SKP1, SLC13A3, SLC16A5, SLC16A8, SLC17A9, SLC19A2, SLC1A1, SLC22A31, SLC22A5, SLC25A15, SLC25A29, SLC25A4, SLC25A6, SLC27A1, SLC2A1, SLC33A2, SLC35E2B, SLC39A6, SLC44A4, SLC44A5, SLC49A3, SLC4A11, SLC51A, SLC5A1, SLC5A10, SLC5A8, SLC75A1, SLC7A2, SLC7A8, SLC9A1, SLC9A8, SLU7, SMIM1, SMIM14, SMIM19, SMIM22, SMN1, SMPX, SMYD3, SNORC, SNRPN, SNURF, SNX10, SNX13, SNX7, SOCS2, SORD, SOWAHC, SOX2, SPACDR, SPATA18, SPATA19, SPATA6, SPCS1, SPDEF, SPDYE2, SPEF2, SPINK5, SPINK6, SPMIP5, SPOP, SPOPL, SPR, SPSB2, SPTBN5, SPTLC2, SPTSSB, SRARP, SRD5A1, SRD5A2, SSC4D, SSH3, STARD10, STC2, STEAP4, STH, STK32C, STK36, STK39, STMN2, STRAP, STXBP6, SULT1A1, SULT1A2, SULT2B1, SUOX, SUSD4, SYBU, SYCE1, SYCE3, SYNDIG1, SYNJ2BP, SYT1, SYT13, SYT9, TACC1, TACSTD2, TAF6, TAFA5, TAPT1, TAS2R10, TAX1BP1, TBC1D24, TBC1D3F, TBC1D9, TBCK, TBL2, TBXAS1, TC2N, TCEA3, TCEAL4, TCEAL9, TCN1, TDRD9, TEAD4, TECPR1, TEKT4, TESC, TEX264, TFCP2L1, TFF3, TFPI2, TFR2, TGFBI, THBS4, THNSL2, THSD4, THY1, TIMP4, TJP3, TKT, TLCD1, TLCD3B, TLE6, TM2D2, TM7SF2, TMA7, TMC4, TMED3, TMED9, TMEM101, TMEM106B, TMEM121, TMEM129, TMEM145, TMEM147, TMEM150C, TMEM161A, TMEM184A, TMEM198, TMEM25, TMEM259, TMEM38A, TMEM44, TMEM45B, TMEM61, TMEM68, TMEM69, TMPRSS6, TMTC4, TMUB1, TNFRSF6B, TNNT3, TPM1, TPRG1, TPRN, TPSAB1, TRAIP, TRAM1, TRAPPC6A, TREM1, TREM2, TRIM45, TRIM58, TRIP6, TRIT1, TRMT1, TRPM4, TSC22D4, TSEN54, TSKU, TSNAXIP1, TSPAN13, TSPAN3, TSTD1, TTC12, TTC39C, TTC8, TUBA1A, TXN, TXNDC16, UBA52, UBE2L6, UBE2S, UBR7, UBXN11, UBXN6, UCN, UGCG, UGT2B10, UGT2B11, UNC13B, UQCRC1, USE1, USP34, USP35, USP5, USP7, UTP11, UVRAG, UVSSA, VCX, VCX3A, VDAC3, VEGFD, VMO1, VPS35L, VPS37D, VPS45, VPS52, VRTN, VSIG10L, VSIG4, VSTM2L, VWDE, WBP11, WDR36, WFDC6, WFIKKN1, WNK4, WNT3, WNT5A, WT1, WWC1, WWP1, YBX1, YBX3, ZBTB48, ZDHHC4, ZFHX3, ZG16B, ZKSCAN1, ZMAT1, ZMYND11, ZMYND12, ZNF10, ZNF107, ZNF112, ZNF133, ZNF217, ZNF300, ZNF329, ZNF385A, ZNF395, ZNF404, ZNF417, ZNF446, ZNF500, ZNF577, ZNF587, ZNF606, ZNF629, ZNF721, ZNF764, ZNF768, ZNF814, ZNF839, ZNF875, ZNF91, ZNF92, ZSCAN18
Column: DataSheet_1.csv--Gene_Symbol
Caption: Click here for additional data file

Genes (18): ANKRD22, CHST8, CXCL11, CXCL13, EPHX2, EVL, HAPLN3, HSD11B1, IDO1, IL21R, PLPPR3, POU2AF1, SEL1L3, SERPINA3, SLC22A5, STC2, TNFRSF17, ZBED2
Column: fonc-13-1192208.pdf-6-Gene_Symbol

Paper: PMC10294228
